Paper: PMC12433903
Source: Rummagene, which extracts columns of genes from supplementary tables. Genes are given as human symbols even where the study used another organism, and not in the table's order.

Column: MCO2-6-e70388.nxml-TABLE_4-DNA_hypermethylation_marker
Genes (6): GSTP1 APC MGMT SOX17 TIMP3 SEPTIN9
